Gene lists read by software from the paper's tables and supplementary files (Rummagene). Names were converted to human gene symbols, whatever the organism studied; row order is not kept.

Genes (81): AAAS, ABCE1, ARIH1, EIF2AK2, EIF4A1, EIF4A2, EIF4A3, EIF4E, EIF4E2, EIF4E3, EIF4G1, EIF4G2, EIF4G3, FLNA, FLNB, HERC5, IFIT1, IRF3, ISG15, JAK1, KPNA1, KPNA2, KPNA3, KPNA4, KPNA5, KPNA7, KPNB1, MAPK3, MX1, MX2, NDC1, NEDD4, NUP107, NUP133, NUP153, NUP155, NUP160, NUP188, NUP205, NUP210, NUP214, NUP35, NUP37, NUP42, NUP43, NUP50, NUP54, NUP58, NUP62, NUP85, NUP88, NUP93, NUP98, OAS1, OAS2, OAS3, OASL, PDE12, PIN1, PLCG1, POM121, POM121C, PPM1B, RAE1, RANBP2, RIGI, RNASEL, RPS27A, SEC13, SEH1L, STAT1, TPR, TRIM25, UBA52, UBA7, UBB, UBC, UBE2E1, UBE2L6, UBE2N, USP18
Column: 12672_2024_1617_MOESM1_ESM.xlsx-Table_S1-Table_S1_Interferon_stimulated_gene_obtained_from_MSigDB

Genes (326): ABCB11, ABCB5, ACTL6B, ACTRT2, ADAMTS19, ADCY8, ADCYAP1R1, AHSG, ALPG, ALPI, ALPP, ALX4, ANKRD33, APOBEC3A, ARID3C, ASB5, ATP1A2, B3GAT1, BATF2, BMP5, BPIFC, BTBD17, BTNL3, C11orf97, C1QL2, C20orf203, C2orf78, C6orf15, CA10, CALB1, CALCA, CAMKV, CARTPT, CCDC190, CCDC198, CCL18, CCL7, CCL8, CD38, CDH12, CDH16, CDH4, CDHR4, CFAP97D2, CFC1, CHIA, CHRM1, CHRNA4, CHRNB3, CHRND, CIMIP1, CITED1, CLDN19, CLDN8, CLEC3A, CMPK2, CNGA1, CNGA2, COL20A1, COL2A1, COL9A3, COX7B2, CPA1, CRLF1, CRNN, CRYGB, CRYGC, CSAG3, CSF3R, CST9L, CTAG1A, CTAG2, CUX2, CXCL10, CXCL11, CYP4F8, DCAF12L1, DCAF8L1, DCD, DDX60, DDX60L, DGKB, DIO1, DLK1, DMRT2, DNAAF6, DPPA4, DPYSL5, EDN3, EGF, ELAVL3, ELOVL3, EPSTI1, ERLN, ETV7, FAM216B, FBXO39, FGA, FGB, FGF17, FGF19, FGF3, FLG, FOXE1, FOXG1, FOXI1, FRMD1, FXYD1, GABRA5, GALNT9, GALR1, GC, GCM2, GDF10, GFAP, GJC2, GLYATL2, GP2, GPR17, GPR50, GTSF1L, HABP2, HELZ2, HERC5, HERC6, HHATL, HLA-G, HMGA2, HMGCS2, HMX1, HNF1A, HSD3B2, IDO1, IFI27, IFI35, IFI44, IFI44L, IFI6, IFIH1, IFIT1, IFIT2, IFIT3, IFNB1, IFNL1, IFNL2, IFNL3, IGDCC3, IGF2, IGF2BP1, IHH, IRF7, IRX4, ISG15, KCNIP1, KCNIP4, KHDRBS2, KLHDC7B, KLHL1, KNCN, KRT27, KRT31, LAG3, LAMP3, LCN1, LECT2, LHX1, LIN28B, LRTM2, LY6L, MAGEA1, MAGEA3, MAGEA6, MAGEA9, MAGEA9B, MAGEB1, MAGEB18, MAGEB3, MAGEC2, MARCHF11, MCCD1, MCHR2, MOGAT3, MUC15, MUC21, MX1, MYH2, MYH6, MYH7, MYL2, MYL7, NKAIN4, NKX2-4, NLRP5, NOBOX, NOG, NPHS1, NPHS2, NPY, NR0B1, NXNL1, OAS1, OAS2, OAS3, OASL, ODAM, OLIG3, ONECUT3, OPCML, OPRPN, OR52N4, P2RX3, PAGE1, PAGE2, PAK3, PANX3, PAQR9, PAX2, PAX4, PAX9, PCARE, PCSK2, PIGR, PLSCR1, POPDC3, POU3F3, POU4F1, PRDM16, PRLHR, PRODH2, PROK1, PRR35, PRSS56, PTF1A, PYY, QRFPR, RAG2, RALYL, RETNLB, RGS8, RIGI, RIMBP2, RNF186, RSAD2, S100A7, SAMD7, SAMD9, SAMD9L, SCG3, SCGB1D4, SCGN, SCRT2, SEPTIN14, SERPINA4, SERPINB13, SERPINI2, SFTA2, SFTPC, SGCZ, SHH, SHISAL1, SIGLEC12, SIGLEC14, SIX3, SLC13A2, SLC15A3, SLC16A12, SLC22A12, SLC39A2, SLC39A5, SLC7A3, SLC8A3, SLIT1, SMR3B, SMTNL1, SNTG1, SOSTDC1, SOX2, SOX3, SPHKAP, SPINK1, SPMAP2, SPRR2G, SPRR3, SPSB4, SRRM4, SSTR4, ST8SIA3, STAP1, STAT1, SYCE1, SYT14, SYT8, TAC1, TCERG1L, TDRD15, TEKTL1, TFAP2B, TFF3, TH, TLX1, TLX3, TMEM100, TMEM132B, TMEM151B, TMEM252, TMEM59L, TMEM72, TOX3, TRIM22, TRIM43B, TRIM49, TRPM5, TUBB2B, TUNAR, UGT2B15, UGT2B17, USP18, VSTM2B, XAF1, XAGE3, ZBP1, ZCCHC12, ZIC3, ZNF722, ZP2, ZSCAN10
Column: 12672_2024_1617_MOESM2_ESM.xlsx-Sheet1-Table_S2_DEGs_in_ISG_Molecular_Subtypes

Paper: PMC11655714
